Paper: PMC4325931
Gene lists read by software from the paper's tables and supplementary files (Rummagene). Names were converted to human gene symbols, whatever the organism studied; row order is not kept.

Column: fgene-06-00014.nxml--Symbol
Caption: time response in the patterns of gene expression from the treatments where by the 2**4**  List of representative pattern-specific genes showing at least 4-fold decrease from the average of their respective controls 24 h after treatmentXPO7PPOXOTUB2Hist3h2baAHSPTMEM56WNT2RNF123URODABCB10SLC38A5GCLCBEX4PIGQFHDC1SLC11A2RAB3IL1CD36NEDD4LSLC6A9CEP70TSPAN33STRADBUROSCA1TMOD1EPB42SOX6DYRK3SLC43A1SLC4A1TFRCANK1SPINT1EPB49PLEK2RHAGAQP3YPEL4SPTA1
Genes (39): ABCB10 AHSP ANK1 AQP3 BEX4 CA1 CD36 CEP70 DMTN DYRK3 EPB42 FHDC1 GCLC NEDD4L OTUB2 PIGQ PLEK2 PPOX RAB3IL1 RHAG RNF123 SLC11A2 SLC38A5 SLC43A1 SLC4A1 SLC6A9 SOX6 SPINT1 SPTA1 STRADB TFRC TLCD4 TMOD1 TSPAN33 UROD UROS WNT2 XPO7 YPEL4
